Paper: PMC12330223
Source: Rummagene, which extracts columns of genes from supplementary tables. Genes are given as human symbols even where the study used another organism, and not in the table's order.

Column: v1.xml-Table_3-TF
Genes (11): ALX4, CTCF, E2F2, EGR4, HINFP, HNF1A, MYEF2, RREB1, SMAD2, SPI1, TCF12
